Paper: PMC11157676
Source: Rummagene, which extracts columns of genes from supplementary tables. Genes are given as human symbols even where the study used another organism, and not in the table's order.

Column: JCMM-28-e18463-s001.xlsx-Sheet1-Cuproptosis
Genes (19): DLST, SLC31A1, ATP7A, LIPT2, PDHB, DLD, GCSH, PDHA1, GLS, CDKN2A, NFE2L2, NLRP3, ATP7B, DBT, LIPT1, FDX1, LIAS, DLAT, MTF1

Column: JCMM-28-e18463-s001.xlsx-Sheet1-Ferroptosis
Genes (240): ATG3, BAP1, ATP5MC3, BRD4, PROM2, SLC38A1, EGLN2, LURAP1L, STAT3, FTH1, FBXW7, ATM, ATG16L1, HILPDA, DDIT3, CXCL2, OXSR1, ACO1, TUBE1, FH, EIF2AK4, AKR1C3, ELAVL1, BNIP3, XBP1, ACSF2, GABARAPL1, TFRC, ULK1, CDKN2A, KRAS, BMAL1, ZFP69B, FLT3, HBA1, GPX2, YWHAE, IFNG, MAFG, ZEB1, VEGFA, CHMP6, TNFAIP3, GCLC, CAV1, DPP4, NFE2L2, DRD4, GABPB1, CISD2, CBS, MT1G, MAP1LC3A, MAPK3, TP63, MUC1, RGS4, SCP2, ALOX5, CYBB, AURKA, HNF4A, DUOX1, ATF3, BACH1, VDAC2, SLC2A3, ATP6V1G2, ISCU, KEAP1, MAPK14, MAPK1, ARRDC3, PML, EPAS1, AKR1C1, NRAS, HSPB1, SP1, SRXN1, SLC2A1, RPL8, NCOA4, GABARAPL2, HAMP, CS, SQSTM1, SLC3A2, STEAP3, PRKAA2, TRIB3, PLIN2, CHAC1, ATG4D, HERPUD1, HMGB1, GPT2, JDP2, NOS2, IL33, TLR4, HELLS, ALOX12, PSAT1, HIF1A, SLC40A1, TP53, TXNIP, PTGS2, NFS1, PHKG2, CDO1, PRDX1, SLC7A5, SLC1A4, SRC, TSC22D3, NCF2, SLC2A12, CEBPG, MTOR, NOX3, SLC2A14, GCH1, DDIT4, ACSL3, MT3, NOX5, ZFP36, HRAS, IL6, PRDX6, NQO1, SCD, CISD1, HSF1, BECN1, PGD, JUN, SLC2A6, ALOX15, FTL, SLC2A8, HMOX1, PRKAA1, MAPK9, TFAP2C, PEBP1, RELA, CAPG, KLHL24, TF, ZNF419, G6PD, ATG13, PLIN4, LPCAT3, ATG5, SOCS1, MTDH, DUSP1, STMN1, NNMT, TMBIM4, FADS2, SLC1A5, TGFBR1, MIOX, ACVR1B, DUOX2, LPIN1, NGB, SIRT1, ALOX12B, EGFR, SETD1B, GOT1, ULK2, CD44, FANCD2, GDF15, CHMP5, WIPI2, DNAJB6, PANX1, HSPA5, SELENOS, CDKN1A, HSD17B11, PIK3CA, TXNRD1, IREB2, HAVCR1, UBC, DRD5, SLC7A11, VLDLR, RRM2, RIPK1, MAPK8, CA9, SAT1, ATF4, IDH1, LAMP2, NOX1, ALOX15B, EIF2S1, WIPI1, GPX4, MAP3K5, CARS1, AIFM2, ABCC1, ALOXE3, PCK2, HIC1, ALB, ATG7, YY1AP1, RB1, SNX4, LONP1, ASNS, ANO6, NF2, GLS2, ACSL4, BID, SESN2, FTMT, NOX4, MYB, TFR2, ENPP2, AKR1C2, ANGPTL7, AGPAT3, OTUB1, EMC2

Column: JCMM-28-e18463-s001.xlsx-Sheet1-Pyroptosis
Genes (33): CASP9, GSDMB, IL6, NLRP1, NOD1, NOD2, GSDMD, NLRP2, NLRP7, PJVK, IL1B, CASP1, SCAF11, PYCARD, GSDME, NLRC4, GPX4, TIRAP, CASP4, TNF, CASP5, ELANE, CASP8, CASP6, GSDMC, PLCG1, GSDMA, AIM2, PRKACA, IL18, NLRP6, CASP3, NLRP3

Column: JCMM-28-e18463-s001.xlsx-Sheet1-Apoptosis
Genes (228): EMP1, EXOG, GPX3, BMF, BCAP31, CASP10, DCN, BTG3, LEF1, CASP1, CD14, PSEN1, TNFRSF10D, JUN, BCL2L10, CD69, PRKACG, MAP3K14, CHP2, LGALS3, IFNGR1, TNF, TIMP3, CASP4, PRKAR2B, CAV1, BCL2L1, CD2, RARA, CSF2RB, TNFRSF10C, APAF1, IRAK1, PPP3CC, CASP7, IRAK2, TXNIP, NTRK1, DAP3, PIK3CB, RELA, GPX1, EREG, GNA15, IL1R1, CTH, SATB1, SC5D, MCL1, PSEN2, TAP1, TRAF2, CHUK, DNM1L, SLC20A1, FASLG, LUM, DAP, DPYD, PRKX, WEE1, IKBKB, XIAP, PPP2R5B, TGFB2, IL18, IL3, TNFRSF12A, TNFRSF10A, AKT3, PIK3R2, PLCB2, CLU, IL1A, RHOB, TRADD, BAX, DFFA, NEFH, CCND2, GUCY2D, ENDOD1, ADD1, ENO2, GSTM1, FAS, IRAK4, IKBKG, GADD45A, IFITM3, CCNA1, NEDD9, ATF3, FADD, BAD, ANKH, PRKAR1B, PLAT, VDAC2, TGFBR3, PRKACB, RIPK1, TOP2A, LMNA, DNAJC3, RHOT2, FDXR, H1-0, PDGFRB, PPP3CA, PRKAR2A, MADD, CYCS, CHP1, SMAD7, IL6, CASP9, TNFRSF10B, SOD1, PMAIP1, ISG20, IER3, CDKN1B, CD44, NFKBIA, IL1B, PRKAR1A, SOD2, GPX4, CAPN1, PIK3R3, CASP2, CASP6, SQSTM1, DDIT3, BCL2, ETF1, AKT1, BGN, DFFB, PIK3CD, AIFM3, NFKB1, TNFSF10, BRCA1, MYD88, CCND1, RNASEL, HGF, IRAK3, CREBBP, CDKN1A, CD38, AKT2, SPTAN1, BIRC3, IGFBP6, NGF, PDCD4, KRT18, GSR, IGF2R, TIMP2, MMP2, PEA15, ERBB3, BIK, EGR3, F2R, MGMT, HSPB1, BIRC2, IFNB1, CYLD, PPP3CB, TP53, BMP2, APP, PRF1, CASP3, AVPR1A, TIMP1, F2, ATM, CDK2, CTNNB1, TNFRSF1A, PIK3CA, PLPPR4, PIK3CG, GCH1, IL1RAP, PIK3R1, DNAJA1, HMOX1, AIFM1, BCL2L11, PPP3R1, FEZ1, GSN, ANXA1, PAK1, PRKACA, PPP3R2, CAPN2, RETSAT, BNIP3L, DIABLO, ENDOG, IRF1, PPT1, BCL2L2, IL3RA, CFLAR, SAT1, ROCK1, CDC25B, PTK2, CASP8, PIK3R5, ERBB2, TSPO, BCL10, BID, GADD45B, EBP, HMGB2, BTG2

Column: JCMM-28-e18463-s001.xlsx-Sheet1-Necrosis
Genes (49): TNFSF18, CASP8, TRAF6, LTA, TNFSF13B, TNFSF4, TNFSF13, TRADD, NTF3, TNFSF15, FASLG, TMBIM1, DAB2IP, TNFSF9, STAT1, PIDD1, TNFSF11, FEM1B, TNFSF10, TRAF4, TRAF5, LTB, CASP3, NTF4, BID, BEX3, CD40LG, MADD, TRAF2, CD70, TRAF1, FADD, TNFSF14, TRAP1, TRAF3, CASP8AP2, TNFSF8, RIPK1, TNFSF12, NGF, NOL3, TNF, BABAM2, BDNF, CFLAR, MYD88, EDA, TRIM37, SIVA1

Column: JCMM-28-e18463-s004.xlsx-Sheet1-TCGA
Genes (432): SAT1, F2, PCK2, SLC40A1, PRDX6, GPX2, ISG20, GSDMA, TNFSF18, IRAK2, GADD45A, CHP1, SIVA1, LONP1, GUCY2D, HELLS, NLRP7, GSDMC, SLC2A6, ADD1, NFKB1, IL6, KEAP1, LUM, MGMT, AKR1C1, MIOX, IL18, SLC2A3, SLC7A11, ELANE, TNFSF15, BRCA1, IL1A, HERPUD1, IGF2R, EMC2, FTH1, EZH2, DAP, NNMT, NEFH, CYLD, ALDH2, MTOR, CFLAR, IKBKB, PML, HMGB2, TNF, EGLN2, SETD1B, ALOX15B, PEA15, MTDH, SRC, DNAJC3, GABPB1, GABARAPL1, RPL8, CDKN1B, ANGPTL7, CDK2, AIM2, MT3, AKT3, TSPO, PIK3R5, MYD88, PTK2, FEM1B, ATF3, DDIT4, CD70, BAX, TP53, XIAP, G6PD, FADD, PRDX1, IL3RA, ALB, SOD1, PRKAR2A, CD14, GCLC, CTNNB1, GOT1, ATG3, ETF1, HSPB1, HSD17B11, PLAT, NRAS, DAP3, CAPG, NFS1, DCN, ALOX5, ZEB1, TNFRSF12A, HNF4A, ENDOG, CAV1, CXCL1, TNFSF8, PRKACG, AURKA, TOP2A, BEX3, MAPK9, PIK3R1, NEDD9, YWHAE, MMP2, NF2, SOCS1, PDHA1, PRKAR1B, CDKN1A, ALOX12, LIPT2, PJVK, LTB, RIPK3, CCND1, SLC2A12, HILPDA, ERBB2, PDCD4, DUSP1, DPP4, AKT2, TIMP3, NDRG2, FDX1, CASP1, SC5D, JUN, SQSTM1, ATP7B, TNFSF14, DUOX1, SCD, TRADD, ATP6V1G2, BRD4, NOX1, WIPI1, NOX3, PPP3CC, CYBB, LAMP2, NOX4, NCF2, GSN, PIK3CB, MAP3K14, SCP2, HSPA5, CEBPG, SLC1A4, TAP1, AKR1C2, CSF2RB, CD44, BCL2L11, CD69, MUC1, PRKAA2, TFRC, PROM2, SCAF11, CASP3, TIMP1, ARRDC3, TNFRSF1A, CBS, VEGFA, STAT1, SLC2A1, PIK3CA, MAPK8, HIC1, PRKACA, PYCARD, PRKACB, MAFG, ALOX12B, CAPN1, IL1RAP, CISD2, LGALS3, RNASEL, SLC20A1, TNFSF13B, PPP3CA, PGD, ACVR1B, ZBP1, PPT1, PPP2R5B, FDXR, ATG5, SOD2, TRIM37, DLAT, PLIN2, LIAS, DNAJB6, TMBIM1, PLIN4, ULK1, CASP9, ATG7, MAP3K5, CD40LG, EDA, PPP3R2, IL1R1, IFITM3, IRF1, GSDME, ANO6, PIK3CG, BIRC2, SLC7A5, BIRC3, ABCC1, SMAD7, NLRC4, BAP1, CASP6, CASP8, MAPK1, GNA15, TRAF3, BMP2, WIPI2, USP22, KRT18, ATP5MC3, SELENOS, BCL2L1, ATG16L1, RB1, PGAM5, LPCAT3, DRD5, APP, DNM1L, GCH1, ANXA1, CASP10, CHAC1, IDH1, TUBE1, MADD, SLC1A5, MCL1, RETSAT, TRIB3, NFE2L2, CLU, ALOXE3, F2R, FAS, LMNA, NFKBIA, GSR, IRAK4, EGFR, BCL10, TNFSF10, BMAL1, KLHL24, CISD1, HAMP, NTF4, BCL2, APAF1, CASP7, NOD1, TRAF4, PRKAA1, AIFM3, GDF15, ENO2, FLT3, MYB, OTUB1, TNFSF13, IRAK1, TGFBR1, NR2C2, FASLG, NCOA4, PDGFRB, HGF, TGFBR3, CASP4, NQO1, SATB1, ERBB3, TRAP1, GSDMB, SNX4, TNFAIP3, CCND2, GPT2, BMF, PSEN2, ELAVL1, PRKAR2B, IKBKG, KRAS, BCAP31, DRD4, FH, AGPAT3, CD2, PPP3R1, TMBIM4, CASP8AP2, NGF, PLCB2, DLD, SESN2, DBT, BTG2, ACSL4, NOX5, STEAP3, MAP1LC3A, BCL2L2, TNFSF12, WEE1, TIRAP, PLCG1, DAB2IP, STAT3, YY1AP1, CYCS, CDC25B, ACO1, TRAF1, ATG13, HMOX1, SLC2A14, EIF2AK4, PIK3CD, IGFBP6, PRKAR1A, CDKN2A, TNFRSF10B, GSDMD, NOL3, CCNA1, PPP3CB, PDHB, ALOX15, TF, BTG3, NOS2, ULK2, CD38, PIK3R3, BID, PAK1, CREBBP, PRKX, DPYD, DNAJA1, EMP1, BACH1, TRAF5, PRF1, PEBP1, CA9, FTL, MAPK14, FANCD2, PIK3R2, PSAT1, NTF3, GABARAPL2, MAPK3, SPTAN1, FADS2, RHOB, NOD2, EBP, BNIP3, GPX1, RIPK1, CS, ACSF2, SLC38A1, RRM2, CHUK, DUOX2, ATM, FBXW7, GPX3, BGN, TNFRSF10D, CASP5, CASP2, HBA1, DDIT3, ASNS, ZFP36, STMN1, CHP2, MT1G, IL1B, PTGS2, TGFB2, TNFRSF10C, SLC31A1, AVPR1A, SIRT1, LEF1, TFR2, FEZ1, LPIN1, GLS2, ZFP69B, MLKL, GADD45B, AKR1C3, TNFRSF10A

Column: JCMM-28-e18463-s004.xlsx-Sheet1-CGGA
Genes (338): BAX, WEE1, HIF1A, CISD1, SETD1B, TNFSF14, NQO1, CASP2, PLCG1, DBT, EZH2, RIPK1, STAT1, TNFSF15, PDCD4, IL18, PRKAR2A, PEBP1, PRKAR1B, HMGB2, TOP2A, ANGPTL7, KEAP1, TGFBR1, NGB, TNFSF13, PGAM5, IDH1, GCH1, NOL3, APAF1, APP, CASP8, CYCS, HMOX1, EGLN2, IKBKB, BACH1, SNX4, IL1B, PIK3CA, CHP2, NFKB1, PEA15, CHP1, ATP6V1G2, TF, SRXN1, ERBB2, NEFH, MAP3K14, TMBIM1, FDX1, PLIN2, TNFSF8, NOX4, CASP10, CLU, ATG3, CHAC1, LAMP2, NCF2, BIK, ZFP36, KRT18, PPP3CA, TP63, MAFG, DFFB, LPCAT3, MAPK14, IFNGR1, RETSAT, BRCA1, AKR1C2, TXNRD1, CYBB, CA9, UBC, ETF1, AURKA, CISD2, CCNA1, NRAS, GOT1, TUBE1, STAT3, SLC20A1, DPYD, GDF15, TIMP1, GSDMD, BMP2, STMN1, GLS2, ZNF419, ALOXE3, PTGS2, SLC2A1, ALOX12B, RNASEL, GPX3, SLC38A1, ALOX5, FLT3, PRKAA2, TRADD, XBP1, CSF2RB, DLD, LIPT2, DNAJC3, TIMP3, SLC1A4, CEBPG, ACSL3, BID, TIMP2, NOD1, NDRG2, PLCB2, TNFSF13B, SOCS1, G6PD, SCP2, TRAP1, BECN1, HIC1, CFLAR, IRF1, EIF2S1, ALOX15B, DFFA, DRD5, RRM2, MTF1, ACVR1B, BIRC3, OXSR1, PRDX1, PRKAR1A, MTDH, DAP3, IER3, IRAK3, TAP1, DLAT, FADD, CXCL1, DCN, PLAT, IFITM3, RARA, PPT1, GSDMA, TRAF6, IL1A, PIK3R3, LURAP1L, ATG16L1, BGN, YWHAE, TRAF1, ADD1, MTOR, TFRC, BMAL1, FEZ1, PRF1, TNFRSF10A, CD40LG, TRAF4, NOD2, TP53, SCD, ATP7A, SLC1A5, IRAK4, MAPK3, SCAF11, CBS, F2R, MYD88, ULK2, MLKL, CCND2, PIK3CG, FADS2, ANO6, IRAK1, OTUB1, CD14, HGF, PDGFRB, HILPDA, GSR, CASP7, CASP6, ATF3, CASP1, DPP4, SPTAN1, PRKACA, SESN2, CYLD, CDK2, SMAD7, BIRC2, DDIT3, ENO2, IGF2R, BCL10, CDKN1A, FAS, AKR1C3, HELLS, LIPT1, TSPO, LIAS, DRD4, PRKAA1, SLC40A1, GADD45B, SQSTM1, CASP3, PSEN2, PIK3CD, DAP, IREB2, HSPA5, EMP1, SAT1, RB1, STEAP3, BAP1, TNFSF12, VDAC2, BCL2L1, FBXW7, DUSP1, TNFRSF10C, FANCD2, AIFM3, LUM, CTNNB1, PRDX6, MCL1, DNAJA1, AKT2, HSPB1, MADD, RIPK3, EREG, CD2, ISG20, MYB, SLC2A6, CASP4, TRIB3, ALDH2, SLC31A1, ALB, ATG13, NGF, NLRC4, ARRDC3, PCK2, CDKN2A, DUOX1, ABCC1, BTG3, VLDLR, DLST, GADD45A, AKT1, WIPI1, LGALS3, ROCK1, NNMT, PPP3CB, FTL, HSD17B11, SOD1, BMF, HAMP, EXOG, CDC25B, PANX1, F2, GCSH, SLC2A14, TNFRSF10D, NFE2L2, ELAVL1, IL1RAP, IL1R1, PGD, SLC2A8, ENDOG, TNFSF4, TNFRSF1A, IL6, GNA15, AKR1C1, MAP3K5, GABPB1, CD44, IRAK2, BRD4, TRAF5, CAV1, CD69, PSEN1, SP1, MMP2, TNFRSF12A, FASLG, TNFAIP3, CD70, LEF1, NF2, CASP5, JUN, NEDD9, TNFRSF10B, CAPG, ZBP1, VEGFA, RGS4, LMNA, SOD2, CD38, GABARAPL2, FH, TGFB2, AVPR1A, ANXA1, PIK3R5

Column: JCMM-28-e18463-s004.xlsx-Sheet1-GSE16011
Genes (294): PRF1, ATF3, ATP7B, LMNA, ATG7, MMP2, PIK3CG, ENDOG, CXCL2, IDH1, CA9, ULK1, CASP2, CDK2, PRKAR2B, MLKL, ZEB1, IL6, MAP3K14, CDO1, HIF1A, TP53, SETD1B, DNAJC3, UBC, ADD1, AURKA, PRKACB, HSPA5, ENDOD1, CASP1, BCAP31, LTB, TIMP1, NR2C2, BMP2, PPP2R5B, AKR1C1, PTK2, PLAT, IL1A, NOX4, YY1AP1, CASP8AP2, AKT1, TRAF1, CASP3, RRM2, NCF2, PPT1, IFITM3, EGLN2, CDKN1B, TNFSF13B, TGFB2, KEAP1, BCL2, TFR2, AIFM2, ACVR1B, PROM2, SLC2A3, HMOX1, LPIN1, IRF1, CTH, SNX4, PIK3R2, TRIB3, PRKX, NNMT, BCL10, GCH1, PYCARD, FEZ1, BIK, TNFRSF12A, CASP4, SLC20A1, GDF15, SMAD7, RPL8, LEF1, CREBBP, LUM, DNAJB6, MT3, DDIT3, GADD45A, NTRK1, TRAP1, SCP2, PPP3CC, CASP9, ANXA1, MT1G, NLRP1, EDA, RARA, CAV1, CDC25B, IER3, SLC1A5, CEBPG, TRADD, BCL2L1, MAPK9, TNFRSF1A, MADD, CHUK, GABARAPL2, ACO1, ISG20, BRCA1, CS, CAPG, IL18, TNFSF18, BID, DPYD, IL33, TOP2A, SOD1, CCND1, PIK3R1, HMGB1, EIF2AK4, ATP6V1G2, OTUB1, WIPI1, NRAS, PRKACG, ZNF419, PIK3CA, ERBB2, PCK2, PPP3CB, GLS2, TMBIM1, GSN, DAP, NEDD9, BAX, GADD45B, FASLG, NCOA4, PGD, DAP3, VLDLR, FTL, SLC38A1, CASP8, KLHL24, ANKH, CHAC1, SOD2, EMP1, ARRDC3, SCD, LIPT1, CDKN2A, WIPI2, IL1R1, SQSTM1, PANX1, LAMP2, ACSL4, ALOX5, CCNA1, ATM, ZFP36, SIRT1, MTF1, EZH2, AIM2, EPAS1, MAP3K5, IRAK1, CD14, USP22, SESN2, CD44, TSPO, VEGFA, F2R, HMGB2, ZBP1, PPP3R2, JUN, PDHA1, RIPK1, NFKB1, FLT3, CYBB, PSEN2, ULK2, CISD1, NGB, ACSL3, CBS, TNFSF8, SLC2A1, NQO1, G6PD, WEE1, CCND2, STAT3, GNA15, PIK3R3, ALDH2, STAT1, FADD, DPP4, SAT1, PEA15, BMAL1, NFE2L2, PLCG1, AKR1C3, MAPK8, CASP6, FAS, SIVA1, HAMP, NOL3, MYD88, RHOT2, SLC2A6, FANCD2, IL1RAP, YWHAE, PPP3CA, GCLC, MAPK3, TXNIP, RETSAT, FEM1B, SOCS1, HSF1, MCL1, SLC31A1, CFLAR, AKR1C2, TUBE1, TAP1, BTG3, RB1, TNFAIP3, NDRG2, PTGS2, NOD1, ABCC1, TRAF5, GPX1, GABARAPL1, SATB1, CXCL1, MAP1LC3A, STEAP3, TGFBR1, CASP7, PRDX6, MUC1, PHKG2, XBP1, GOT1, SLC3A2, LONP1, ASNS, IRAK2, CD69, CISD2, DIABLO, BCL2L2, CLU, ETF1, ALB, SPTAN1, TNFSF4, ALOX12B, BGN, PAK1, DAB2IP, TFRC, PRDX1, AKT3, TNFSF9, IRAK4, TMBIM4, PDCD4, DNM1L, BIRC3, LTA, LIAS

Column: JCMM-28-e18463-s004.xlsx-Sheet1-Rembrandt
Genes (343): NFKB1, IGF2R, CDKN1B, DPP4, TIMP1, NOL3, PCK2, MAP1LC3A, SCP2, DUOX2, ADD1, PANX1, GNA15, PIK3CD, IRAK1, MAPK9, BIRC3, TUBE1, BAX, PEA15, GOT1, PML, CLU, HSPB1, IDH1, CASP8, TNFRSF10C, SLC40A1, FAS, TFRC, IL3RA, EBP, BTG3, FBXW7, HSPA5, TMBIM1, CHUK, ATP6V1G2, MTF1, TNFRSF10B, RB1, SLC1A4, TNFAIP3, PIK3CG, JUN, ERBB2, LIPT1, LPCAT3, CXCL2, ACSF2, ATP7B, PPP3CB, SQSTM1, TP63, PRKAA2, GSR, MAPK14, IL18, GPX2, PRKAA1, NCF2, CA9, WIPI2, ATM, ATF4, CD14, PYCARD, APAF1, ATG7, NQO1, ENDOG, RNASEL, BMP2, EREG, TNFRSF12A, TRAF6, GCLC, IFITM3, FTL, TXNRD1, EIF2S1, CASP6, NOX1, CFLAR, CEBPG, NLRC4, MAFG, WIPI1, NDRG2, ABCC1, TRAF1, SLC2A6, PPT1, G6PD, SOD2, GPX1, TNFSF10, CD44, GSN, GABPB1, CCND2, ZFP36, TNFSF9, IFNGR1, PPP3CC, HAMP, CYBB, ATF3, PTK2, BNIP3L, PRKAR1B, XBP1, ETF1, PRKAR2B, AKR1C1, SATB1, NEDD9, YWHAE, TNFSF4, PIK3R1, SP1, PPP3R2, TAP1, PIK3CB, GSDMD, TRIB3, ARRDC3, PPP3R1, FDX1, TNFSF13, EGR3, LONP1, AIM2, TNFSF14, ANKH, ATG4D, RPL8, MT3, CASP5, ZEB1, ALB, EPAS1, GSDMC, SLC3A2, CASP7, PROM2, GCH1, SRXN1, CDO1, TF, WEE1, AKT1, SETD1B, HMOX1, HELLS, RHOT2, CAPG, BECN1, BIRC2, AIFM3, DAP3, EIF2AK4, BRCA1, IRF1, PDCD4, PRF1, SLC31A1, DAP, HERPUD1, TRAP1, CDKN1A, MADD, NOD1, OXSR1, CASP2, SOCS1, SLC2A12, CDK2, PRDX6, VEGFA, PRKAR2A, NOD2, HMGB2, FTH1, TNFSF13B, SAT1, MAP3K5, NFE2L2, ZNF419, ALOX12B, PLIN2, NNMT, SLC38A1, LUM, NEFH, TIMP2, CD69, FEZ1, GPX3, TP53, DLAT, CREBBP, RETSAT, DRD5, BMAL1, HGF, TOP2A, MUC1, ALOX15, IKBKB, IRAK2, ALDH2, GABARAPL1, GLS, CSF2RB, ISCU, AIFM2, HSF1, KRAS, CASP3, PGD, SMAD7, LGALS3, ATG3, TSPO, PPP2R5B, LTB, HIF1A, BCL2L2, AKT2, TIRAP, BAD, F2R, SLC1A5, AURKA, TNFRSF1A, PHKG2, FDXR, IFNB1, NOS2, ASNS, MTDH, NR2C2, MAP3K14, PLCG1, DPYD, KRT18, BCL2L1, TRAF2, TGFB2, RIPK1, ACSL4, CAPN2, IL1RAP, SLC2A3, MCL1, GADD45A, SESN2, CAV1, PSEN2, IL1R1, TNF, LMNA, BCAP31, APP, SLC20A1, PRKACG, CD40LG, ISG20, TRAF3, TGFBR1, TRADD, SNX4, AIFM1, ENDOD1, EGFR, GABARAPL2, SLC2A1, NLRP2, FLT3, PIK3R5, NRAS, TRAF5, TMBIM4, DFFA, BACH1, CASP1, DNAJB6, STAT3, NCOA4, CASP4, IRAK4, PIK3CA, FANCD2, GLS2, NGF, CDC25B, CAPN1, FADD, CISD1, LIAS, PLAT, SCD, DCN, VDAC2, ALOX5, ANO6, AGPAT3, MT1G, LAMP2, IL1A, AKR1C2, NGB, KEAP1, TRAF4, AKT3, RGS4, STEAP3, ULK2, MAPK8, SIVA1, PDGFRB, RELA, DUOX1, F2, ANXA1, BGN, RRM2, SIRT1, NOX4, MYD88, EMP1, GADD45B, CYLD, PPP3CA, IL6, AKR1C3, GPX4, EZH2, PRDX1, UBC, CYCS, STAT1

Column: JCMM-28-e18463-s004.xlsx-Sheet1-CGGA301
Genes (316): CAV1, SOCS1, CD70, HMGB2, SESN2, GSDMB, NTRK1, TRIB3, TMBIM4, TIMP1, EMP1, DBT, IKBKG, APAF1, HIC1, MAP3K5, ATF3, ABCC1, RETSAT, ENDOG, GOT1, FDX1, MAP3K14, JUN, TRAF2, IDH1, ANKH, HMOX1, WIPI1, CAPN1, PRDX1, NOX3, TP63, TNFRSF1A, NR2C2, AKR1C1, PPP2R5B, CASP3, NLRC4, MT1G, SAT1, CHAC1, CASP7, HSPB1, PRKX, NLRP2, MGMT, SIRT1, IL1R1, CD44, PIK3CB, CASP10, CASP1, ANXA1, STEAP3, ISG20, ALOX12B, SLC2A6, DCN, TLR4, CBS, MMP2, PPP3CB, ETF1, TNFSF14, PRKAR1B, AURKA, IRAK3, ALB, PLIN2, RB1, NOL3, YY1AP1, GSDMD, NRAS, FAS, FASLG, SETD1B, DRD5, AKT2, CISD2, WEE1, ATP7B, NOX4, PROM2, PRKACB, EGLN2, CHUK, BIRC3, ATM, TSC22D3, BAP1, CASP6, ACO1, LEF1, MAPK8, GPX3, AKR1C3, ACSL4, BMAL1, PTK2, RRM2, CSF2RB, CS, HGF, TRAF6, LPIN1, IL6, BGN, EGFR, NCOA4, GSR, ARRDC3, BTG2, SLC20A1, PCK2, BCL2L2, PYCARD, F2R, NDRG2, ANO6, RARA, AIFM3, MAPK9, PDGFRB, DUSP1, MYB, AKT3, ANGPTL7, NNMT, SNX4, PSAT1, SLC2A3, PSEN1, MAPK3, CDC25B, IL18, CEBPG, TNFRSF10C, MADD, PGAM5, GSDMA, GABARAPL2, TIMP3, CASP2, BCAP31, RIPK1, BIK, TNFRSF12A, CASP4, SOD2, CD69, OXSR1, ADD1, LUM, TAP1, MTF1, PRKACA, PANX1, PHKG2, CDK2, ULK2, DDIT4, MYD88, TGFBR1, AIFM2, PDCD4, FADS2, BAD, HELLS, IRF1, STAT3, DPYD, ELAVL1, CD14, KEAP1, DFFB, BTG3, MIOX, NEDD9, BCL10, GADD45A, DAP3, TNFSF11, TGFBR3, ERBB2, HSPA5, VEGFA, TNFAIP3, PRKACG, CCND2, KRAS, ASNS, GABPB1, FANCD2, SPTAN1, SLC1A5, BMP2, ALDH2, NGF, NOX1, IL33, EZH2, FEM1B, SATB1, TRIM37, MLKL, PIK3CG, CDKN1A, PIK3R2, G6PD, SP1, NLRP1, IFITM3, LIPT2, GPX1, CHP2, CA9, DUOX2, TRAP1, TIMP2, PRF1, CCNA1, VDAC2, NFS1, NCF2, IL1RAP, SLC31A1, RHOT2, GPT2, BCL2, DLAT, MTDH, SLC7A11, PPP3CA, TF, SLC3A2, ERBB3, DDIT3, LIAS, GLS, NQO1, RIPK3, CASP8, TMBIM1, ALOX15B, GABARAPL1, KLHL24, MUC1, SIVA1, LGALS3, FEZ1, PRDX6, YWHAE, GDF15, ALOX5, GCLC, SLC7A5, DPP4, GLS2, TOP2A, CDKN1B, CD38, SLC38A1, BID, CISD1, ALOX15, ZFP36, CASP5, TGFB2, SCP2, PEA15, EREG, GADD45B, STAT1, KRT18, FTL, SCD, PLAT, CD2, BACH1, PRKAR2A, HAMP, HSD17B11, BRCA1, IRAK4, AIFM1, PIK3R3, FADD, CYBB, TNFSF13B, NEFH, CASP9, ATP6V1G2, AGPAT3, NOD1, TXNIP, TRAF5, DAB2IP, MCL1, NFE2L2, SMAD7, TNFRSF10B, ZEB1, RGS4, TNF, LMNA, SLC1A4, PIK3R1, TRADD, CAPG, PRKAA1, TRAF1, TFRC, GCSH, ENPP2

Column: JCMM-28-e18463-s004.xlsx-Sheet1-CGGA325
Genes (387): GNA15, MTF1, CFLAR, ENDOG, AKT1, GABPB1, DNAJC3, DUSP1, SATB1, GCLC, CAV1, CDK2, NCOA4, SPTAN1, ACSF2, ULK2, FASLG, SCD, SIRT1, PGD, GSDMD, TRAF2, GOT1, TNFSF4, BAD, NLRP3, TNFRSF10B, ZNF419, ETF1, TSPO, HSD17B11, CCND2, DNM1L, ATP7A, BID, CD38, CD40LG, SNX4, UBC, GSDMA, BGN, ALOX5, PRKACB, DLD, BACH1, PRKACA, MGMT, ABCC1, XBP1, TXNRD1, AURKA, MAFG, ALOXE3, CA9, ARRDC3, RELA, VEGFA, CD14, LAMP2, PLCG1, NRAS, CHP1, BIRC2, NOL3, STAT1, IREB2, SLC31A1, TGFB2, EMC2, IRAK3, MYB, YY1AP1, RHOB, TRADD, ATG3, ZBP1, EDA, PRF1, IFITM3, CASP2, RIPK1, PIK3CG, NNMT, GABARAPL2, GADD45B, DUOX2, ATG16L1, CTNNB1, GSDMB, ACVR1B, TNFSF8, G6PD, ALOX15B, SC5D, CCNA1, PRDX1, DFFB, PSEN2, LTA, PRKAR1A, IRAK2, WIPI1, MTOR, NDRG2, ANXA1, ASNS, FADD, PRKX, RPL8, KRAS, FTL, TNFSF13, LIPT2, PPP3CB, CAPN1, PEA15, BRCA1, IKBKG, EGLN2, TSC22D3, GSDMC, GCSH, AKT3, FEZ1, CTH, CISD2, HMGB2, TNFRSF10A, AGPAT3, WIPI2, TNFSF13B, HILPDA, IER3, SLC20A1, KRT18, TRAF3, RRM2, ENPP2, GSN, GLS2, SLC7A11, GADD45A, CD44, LTB, AKT2, BAX, CASP8AP2, NOD1, BNIP3, PRKAR1B, DFFA, KEAP1, PCK2, AIFM1, PIK3R1, ANO6, SOD2, PANX1, IL6, BCAP31, IDH1, TP63, TMBIM1, ATG13, MAPK14, BCL10, TIMP3, FDXR, CISD1, SOCS1, PIK3R5, IRF1, HMOX1, TXNIP, SAT1, GDF15, IGFBP6, TNFSF15, ATF4, NQO1, SLC2A3, CASP10, SLC2A14, TIMP1, SLC1A5, TGFBR1, CCND1, TP53, DPYD, NCF2, SP1, CASP1, F2R, SQSTM1, PML, LIPT1, PPP3CA, ADD1, PLIN2, EMP1, TAP1, ISG20, NFKB1, DCN, MAPK8, PPP3R1, SLC3A2, IFNGR1, LPIN1, TRAF4, TNFRSF1A, DRD5, CASP8, IRAK1, BCL2L2, PIK3CD, MYD88, NEFH, PRKAR2A, IL1RAP, EIF2S1, AKR1C1, EZH2, PLAT, RB1, CREBBP, PRKAA1, LPCAT3, GPX4, ELAVL1, PPT1, NFS1, DPP4, EIF2AK4, NLRC4, TRAF5, WEE1, ATM, HELLS, AIFM3, BIRC3, JUN, CASP7, SLC1A4, LONP1, CASP6, LUM, CASP4, CYBB, MAP3K5, TNFSF12, PRDX6, TRAF1, FTH1, FADS2, STEAP3, DAP3, MTDH, CDC25B, NFE2L2, YWHAE, BMF, MAPK3, ATF3, ALOX12B, ZEB1, MADD, MAP3K14, TNFSF14, NTRK1, FDX1, CLU, CD70, CYCS, CD69, ALB, PDGFRB, CHAC1, PRKAR2B, IKBKB, BMP2, TNFRSF10C, EBP, GCH1, SIVA1, PDHB, AKR1C2, BRD4, MLKL, TGFBR3, ZFP36, IL1R1, IL1A, TNFAIP3, CXCL1, NOX4, LIAS, HAMP, RHOT2, ROCK1, HGF, BCL2L1, BTG3, ERBB2, LURAP1L, HSPA5, ATP7B, BECN1, TNFRSF10D, BNIP3L, HSPB1, CHMP6, IL3RA, CBS, CEBPG, PSAT1, ATP6V1G2, IL18, RIPK3, PEBP1, ALDH2, SESN2, PYCARD, MCL1, DAP, LGALS3, GPX1, CHP2, FAS, ISCU, CDKN1B, HERPUD1, TNFSF10, HIC1, DLST, HSF1, GPX3, LMNA, NGB, CD2, MAPK1, IGF2R, FANCD2, TNFRSF12A, PLCB2, TOP2A, CASP3, BIK, CYLD, VDAC2, TRIB3, MMP2, CASP5, PIK3R3, CSF2RB, EREG, NOD2, SCAF11, SLC38A1, TFRC, TF, SCP2, SMAD7, IRAK4, RARA, MUC1, PPP3CC, GSR, SLC2A8, NEDD9, ATG7, OXSR1, DDIT3, PIK3CB, CAPG, AKR1C3, ATG4D, FEM1B, BMAL1, MAPK9, PHKG2, GABARAPL1, EGFR, PGAM5, FLT3, STAT3, LEF1

Column: JCMM-28-e18463-s005.xlsx-Sheet1-Gene
Genes (19): RRM2, G6PD, ARRDC3, SMAD7, MYD88, CASP6, STEAP3, SOCS1, ADD1, CASP2, CAPG, NCF2, TGFB2, BMP2, TIMP1, TMBIM1, BMAL1, BGN, FANCD2

Column: JCMM-28-e18463-s007.xlsx-Sheet1-GENE; JCMM-28-e18463-s007.xlsx-Sheet1-GENE_1
Genes (21): TMBIM1, STEAP3, BMAL1, TIMP1, SMAD7, IL6, MYD88, RRM2, SOCS1, ADD1, CASP2, CAPG, TGFB2, ARRDC3, BMP2, CASP6, G6PD, FANCD2, NFE2L2, NCF2, BGN
